Paper: PMC12661646 (part 4 of 11)
Gene lists read by software from the paper's tables and supplementary files (Rummagene). Names were converted to human gene symbols, whatever the organism studied; row order is not kept.

Column: dmm-18-052290-TableS5.xlsx-Table_S9_related_to_Fig5H-Unnamed_13; dmm-18-052290-TableS6.xlsx-Table_S9_related_to_Fig5H-Unnamed_13; dmm-18-052290-TableS7.xlsx-Table_S9_related_to_Fig5H-Unnamed_13; dmm-18-052290-TableS8.xlsx-Table_S9_related_to_Fig5H-Unnamed_13; dmm-18-052290-TableS9.xlsx-Table_S9_related_to_Fig5H-Unnamed_13
Genes (6): CROCC, CYB561, GDE1, HEATR5B, MAP3K14, WWTR1

Column: dmm-18-052290-TableS5.xlsx-Table_S9_related_to_Fig5H-Unnamed_14; dmm-18-052290-TableS6.xlsx-Table_S9_related_to_Fig5H-Unnamed_14; dmm-18-052290-TableS7.xlsx-Table_S9_related_to_Fig5H-Unnamed_14; dmm-18-052290-TableS8.xlsx-Table_S9_related_to_Fig5H-Unnamed_14; dmm-18-052290-TableS9.xlsx-Table_S9_related_to_Fig5H-Unnamed_14
Genes (6): HGF, NISCH, TMEM132A, TMEM98, UQCRC1, ZC3H11A

Column: dmm-18-052290-TableS5.xlsx-Table_S9_related_to_Fig5H-Unnamed_15; dmm-18-052290-TableS6.xlsx-Table_S9_related_to_Fig5H-Unnamed_15; dmm-18-052290-TableS7.xlsx-Table_S9_related_to_Fig5H-Unnamed_15; dmm-18-052290-TableS8.xlsx-Table_S9_related_to_Fig5H-Unnamed_15; dmm-18-052290-TableS9.xlsx-Table_S9_related_to_Fig5H-Unnamed_15
Genes (6): CX3CL1, HIVEP2, MTMR11, SAMD4A, ST3GAL6, TNFRSF12A

Column: dmm-18-052290-TableS5.xlsx-Table_S9_related_to_Fig5H-Unnamed_16; dmm-18-052290-TableS6.xlsx-Table_S9_related_to_Fig5H-Unnamed_16; dmm-18-052290-TableS7.xlsx-Table_S9_related_to_Fig5H-Unnamed_16; dmm-18-052290-TableS8.xlsx-Table_S9_related_to_Fig5H-Unnamed_16; dmm-18-052290-TableS9.xlsx-Table_S9_related_to_Fig5H-Unnamed_16
Genes (6): BIRC3, CACNA1G, SLC11A1, SLC12A2, SLC6A7, TTC22

Column: dmm-18-052290-TableS5.xlsx-Table_S9_related_to_Fig5H-Unnamed_17; dmm-18-052290-TableS6.xlsx-Table_S9_related_to_Fig5H-Unnamed_17; dmm-18-052290-TableS7.xlsx-Table_S9_related_to_Fig5H-Unnamed_17; dmm-18-052290-TableS8.xlsx-Table_S9_related_to_Fig5H-Unnamed_17; dmm-18-052290-TableS9.xlsx-Table_S9_related_to_Fig5H-Unnamed_17
Genes (6): ANKRD44, CCDC28A, ETV1, GTF2IRD1, MBTPS2, RRAGD

Column: dmm-18-052290-TableS5.xlsx-Table_S9_related_to_Fig5H-Unnamed_18; dmm-18-052290-TableS6.xlsx-Table_S9_related_to_Fig5H-Unnamed_18; dmm-18-052290-TableS7.xlsx-Table_S9_related_to_Fig5H-Unnamed_18; dmm-18-052290-TableS8.xlsx-Table_S9_related_to_Fig5H-Unnamed_18; dmm-18-052290-TableS9.xlsx-Table_S9_related_to_Fig5H-Unnamed_18
Genes (6): CD84, CLDN11, HSF2, MARK4, USH1C, VIM

Column: dmm-18-052290-TableS5.xlsx-Table_S9_related_to_Fig5H-Unnamed_19; dmm-18-052290-TableS6.xlsx-Table_S9_related_to_Fig5H-Unnamed_19; dmm-18-052290-TableS7.xlsx-Table_S9_related_to_Fig5H-Unnamed_19; dmm-18-052290-TableS8.xlsx-Table_S9_related_to_Fig5H-Unnamed_19; dmm-18-052290-TableS9.xlsx-Table_S9_related_to_Fig5H-Unnamed_19
Genes (6): CD44, MDH1, NCAPH2, OSBPL3, TKTL1, VPS41

Column: dmm-18-052290-TableS5.xlsx-Table_S9_related_to_Fig5H-Unnamed_20; dmm-18-052290-TableS6.xlsx-Table_S9_related_to_Fig5H-Unnamed_20; dmm-18-052290-TableS7.xlsx-Table_S9_related_to_Fig5H-Unnamed_20; dmm-18-052290-TableS8.xlsx-Table_S9_related_to_Fig5H-Unnamed_20; dmm-18-052290-TableS9.xlsx-Table_S9_related_to_Fig5H-Unnamed_20
Genes (6): BTN3A1, MAP2K3, PAX6, PROM1, SLC38A5, VASH1

Column: dmm-18-052290-TableS5.xlsx-Table_S9_related_to_Fig5H-Unnamed_21; dmm-18-052290-TableS6.xlsx-Table_S9_related_to_Fig5H-Unnamed_21; dmm-18-052290-TableS7.xlsx-Table_S9_related_to_Fig5H-Unnamed_21; dmm-18-052290-TableS8.xlsx-Table_S9_related_to_Fig5H-Unnamed_21; dmm-18-052290-TableS9.xlsx-Table_S9_related_to_Fig5H-Unnamed_21
Genes (6): MAP2K3, PAFAH1B1, RHBDF1, SYT13, TMSB10, TRIB2

Column: dmm-18-052290-TableS5.xlsx-Table_S9_related_to_Fig5H-Unnamed_22; dmm-18-052290-TableS6.xlsx-Table_S9_related_to_Fig5H-Unnamed_22; dmm-18-052290-TableS7.xlsx-Table_S9_related_to_Fig5H-Unnamed_22; dmm-18-052290-TableS8.xlsx-Table_S9_related_to_Fig5H-Unnamed_22; dmm-18-052290-TableS9.xlsx-Table_S9_related_to_Fig5H-Unnamed_22
Genes (6): BAIAP3, CDKL5, CYP46A1, NRXN3, TFRC, TIMP2

Column: dmm-18-052290-TableS5.xlsx-Table_S9_related_to_Fig5H-Unnamed_23; dmm-18-052290-TableS6.xlsx-Table_S9_related_to_Fig5H-Unnamed_23; dmm-18-052290-TableS7.xlsx-Table_S9_related_to_Fig5H-Unnamed_23; dmm-18-052290-TableS8.xlsx-Table_S9_related_to_Fig5H-Unnamed_23; dmm-18-052290-TableS9.xlsx-Table_S9_related_to_Fig5H-Unnamed_23
Genes (6): ATP6V1H, CYTH3, GABRA1, MYO16, RHOBTB1, TEAD3

Column: dmm-18-052290-TableS5.xlsx-Table_S9_related_to_Fig5H-Unnamed_24; dmm-18-052290-TableS6.xlsx-Table_S9_related_to_Fig5H-Unnamed_24; dmm-18-052290-TableS7.xlsx-Table_S9_related_to_Fig5H-Unnamed_24; dmm-18-052290-TableS8.xlsx-Table_S9_related_to_Fig5H-Unnamed_24; dmm-18-052290-TableS9.xlsx-Table_S9_related_to_Fig5H-Unnamed_24
Genes (6): CELSR1, NDUFS1, SYN1, SYPL1, TG, XK

Column: dmm-18-052290-TableS5.xlsx-Table_S9_related_to_Fig5H-Unnamed_25; dmm-18-052290-TableS6.xlsx-Table_S9_related_to_Fig5H-Unnamed_25; dmm-18-052290-TableS7.xlsx-Table_S9_related_to_Fig5H-Unnamed_25; dmm-18-052290-TableS8.xlsx-Table_S9_related_to_Fig5H-Unnamed_25; dmm-18-052290-TableS9.xlsx-Table_S9_related_to_Fig5H-Unnamed_25
Genes (6): ANK1, ARHGAP6, DKK3, JARID2, SPAG9, ZNF37A

Column: dmm-18-052290-TableS5.xlsx-Table_S9_related_to_Fig5H-Unnamed_26; dmm-18-052290-TableS6.xlsx-Table_S9_related_to_Fig5H-Unnamed_26; dmm-18-052290-TableS7.xlsx-Table_S9_related_to_Fig5H-Unnamed_26; dmm-18-052290-TableS8.xlsx-Table_S9_related_to_Fig5H-Unnamed_26; dmm-18-052290-TableS9.xlsx-Table_S9_related_to_Fig5H-Unnamed_26
Genes (6): CAMK1G, FUT8, LETMD1, LTBP1, PKD1, PLD1

Column: dmm-18-052290-TableS5.xlsx-Table_S9_related_to_Fig5H-Unnamed_27; dmm-18-052290-TableS6.xlsx-Table_S9_related_to_Fig5H-Unnamed_27; dmm-18-052290-TableS7.xlsx-Table_S9_related_to_Fig5H-Unnamed_27; dmm-18-052290-TableS8.xlsx-Table_S9_related_to_Fig5H-Unnamed_27; dmm-18-052290-TableS9.xlsx-Table_S9_related_to_Fig5H-Unnamed_27
Genes (6): AKR7A2, ARHGEF5, MGST1, REXO2, TRAF3IP3, TUBG2

Column: dmm-18-052290-TableS5.xlsx-Table_S9_related_to_Fig5H-Unnamed_28; dmm-18-052290-TableS6.xlsx-Table_S9_related_to_Fig5H-Unnamed_28; dmm-18-052290-TableS7.xlsx-Table_S9_related_to_Fig5H-Unnamed_28; dmm-18-052290-TableS8.xlsx-Table_S9_related_to_Fig5H-Unnamed_28; dmm-18-052290-TableS9.xlsx-Table_S9_related_to_Fig5H-Unnamed_28
Genes (6): DGKG, HEBP2, ITM2A, MMP25, VTA1, ZFYVE16

Column: dmm-18-052290-TableS5.xlsx-Table_S9_related_to_Fig5H-Unnamed_29; dmm-18-052290-TableS6.xlsx-Table_S9_related_to_Fig5H-Unnamed_29; dmm-18-052290-TableS7.xlsx-Table_S9_related_to_Fig5H-Unnamed_29; dmm-18-052290-TableS8.xlsx-Table_S9_related_to_Fig5H-Unnamed_29; dmm-18-052290-TableS9.xlsx-Table_S9_related_to_Fig5H-Unnamed_29
Genes (6): EIF2AK2, FLYWCH1, NISCH, PSMA4, SEMA3G, STX7

Column: dmm-18-052290-TableS5.xlsx-Table_S9_related_to_Fig5H-Unnamed_30; dmm-18-052290-TableS6.xlsx-Table_S9_related_to_Fig5H-Unnamed_30; dmm-18-052290-TableS7.xlsx-Table_S9_related_to_Fig5H-Unnamed_30; dmm-18-052290-TableS8.xlsx-Table_S9_related_to_Fig5H-Unnamed_30; dmm-18-052290-TableS9.xlsx-Table_S9_related_to_Fig5H-Unnamed_30
Genes (6): ANOS1, CDH3, MCOLN3, PGR, SLC4A8, SLC6A13

Column: dmm-18-052290-TableS5.xlsx-Table_S9_related_to_Fig5H-Unnamed_31; dmm-18-052290-TableS6.xlsx-Table_S9_related_to_Fig5H-Unnamed_31; dmm-18-052290-TableS7.xlsx-Table_S9_related_to_Fig5H-Unnamed_31; dmm-18-052290-TableS8.xlsx-Table_S9_related_to_Fig5H-Unnamed_31; dmm-18-052290-TableS9.xlsx-Table_S9_related_to_Fig5H-Unnamed_31
Genes (6): AKAP8L, COBLL1, DGAT2, HIVEP2, MAPK9, ZFR

Column: dmm-18-052290-TableS5.xlsx-Table_S9_related_to_Fig5H-Unnamed_32; dmm-18-052290-TableS6.xlsx-Table_S9_related_to_Fig5H-Unnamed_32; dmm-18-052290-TableS7.xlsx-Table_S9_related_to_Fig5H-Unnamed_32; dmm-18-052290-TableS8.xlsx-Table_S9_related_to_Fig5H-Unnamed_32; dmm-18-052290-TableS9.xlsx-Table_S9_related_to_Fig5H-Unnamed_32
Genes (6): KCNK2, MRC2, PHF21B, PIK3CB, PLAUR, RPL18

Column: dmm-18-052290-TableS5.xlsx-Table_S9_related_to_Fig5H-Unnamed_33; dmm-18-052290-TableS6.xlsx-Table_S9_related_to_Fig5H-Unnamed_33; dmm-18-052290-TableS7.xlsx-Table_S9_related_to_Fig5H-Unnamed_33; dmm-18-052290-TableS8.xlsx-Table_S9_related_to_Fig5H-Unnamed_33; dmm-18-052290-TableS9.xlsx-Table_S9_related_to_Fig5H-Unnamed_33
Genes (6): ANLN, EPN1, FSTL4, GABRA3, SERTAD4, SOAT1

Column: dmm-18-052290-TableS5.xlsx-Table_S9_related_to_Fig5H-Unnamed_34; dmm-18-052290-TableS6.xlsx-Table_S9_related_to_Fig5H-Unnamed_34; dmm-18-052290-TableS7.xlsx-Table_S9_related_to_Fig5H-Unnamed_34; dmm-18-052290-TableS8.xlsx-Table_S9_related_to_Fig5H-Unnamed_34; dmm-18-052290-TableS9.xlsx-Table_S9_related_to_Fig5H-Unnamed_34
Genes (6): ERCC1, GSTO2, MAN2B2, OPN3, SEC61A1, ZMPSTE24

Column: dmm-18-052290-TableS5.xlsx-Table_S9_related_to_Fig5H-Unnamed_35; dmm-18-052290-TableS6.xlsx-Table_S9_related_to_Fig5H-Unnamed_35; dmm-18-052290-TableS7.xlsx-Table_S9_related_to_Fig5H-Unnamed_35; dmm-18-052290-TableS8.xlsx-Table_S9_related_to_Fig5H-Unnamed_35; dmm-18-052290-TableS9.xlsx-Table_S9_related_to_Fig5H-Unnamed_35
Genes (6): ATP2B4, CLDN11, MECOM, MVP, PLEKHH1, SMARCD1

Column: dmm-18-052290-TableS5.xlsx-Table_S9_related_to_Fig5H-Unnamed_36; dmm-18-052290-TableS6.xlsx-Table_S9_related_to_Fig5H-Unnamed_36; dmm-18-052290-TableS7.xlsx-Table_S9_related_to_Fig5H-Unnamed_36; dmm-18-052290-TableS8.xlsx-Table_S9_related_to_Fig5H-Unnamed_36; dmm-18-052290-TableS9.xlsx-Table_S9_related_to_Fig5H-Unnamed_36
Genes (6): ABCB1, HPF1, PARP12, RNF14, RWDD2A, ZBTB11

Column: dmm-18-052290-TableS5.xlsx-Table_S9_related_to_Fig5H-Unnamed_37; dmm-18-052290-TableS6.xlsx-Table_S9_related_to_Fig5H-Unnamed_37; dmm-18-052290-TableS7.xlsx-Table_S9_related_to_Fig5H-Unnamed_37; dmm-18-052290-TableS8.xlsx-Table_S9_related_to_Fig5H-Unnamed_37; dmm-18-052290-TableS9.xlsx-Table_S9_related_to_Fig5H-Unnamed_37
Genes (6): ALDH18A1, CDK14, DDX11, EPS15, TACC3, TNFRSF1A

Column: dmm-18-052290-TableS5.xlsx-Table_S9_related_to_Fig5H-Unnamed_38; dmm-18-052290-TableS6.xlsx-Table_S9_related_to_Fig5H-Unnamed_38; dmm-18-052290-TableS7.xlsx-Table_S9_related_to_Fig5H-Unnamed_38; dmm-18-052290-TableS8.xlsx-Table_S9_related_to_Fig5H-Unnamed_38; dmm-18-052290-TableS9.xlsx-Table_S9_related_to_Fig5H-Unnamed_38
Genes (6): CETP, HEBP1, METTL22, RASGRF1, RPL18, ZMYND11

Column: dmm-18-052290-TableS5.xlsx-Table_S9_related_to_Fig5H-Unnamed_39; dmm-18-052290-TableS6.xlsx-Table_S9_related_to_Fig5H-Unnamed_39; dmm-18-052290-TableS7.xlsx-Table_S9_related_to_Fig5H-Unnamed_39; dmm-18-052290-TableS8.xlsx-Table_S9_related_to_Fig5H-Unnamed_39; dmm-18-052290-TableS9.xlsx-Table_S9_related_to_Fig5H-Unnamed_39
Genes (6): CLCA4, GPRC5A, MMP2, POLR3E, SMG6, U2AF2

Column: dmm-18-052290-TableS5.xlsx-Table_S9_related_to_Fig5H-Unnamed_40; dmm-18-052290-TableS6.xlsx-Table_S9_related_to_Fig5H-Unnamed_40; dmm-18-052290-TableS7.xlsx-Table_S9_related_to_Fig5H-Unnamed_40; dmm-18-052290-TableS8.xlsx-Table_S9_related_to_Fig5H-Unnamed_40; dmm-18-052290-TableS9.xlsx-Table_S9_related_to_Fig5H-Unnamed_40
Genes (6): EPHA8, EYA2, MAMLD1, SLC38A5, SPTLC1, TARBP1

Column: dmm-18-052290-TableS5.xlsx-Table_S9_related_to_Fig5H-Unnamed_41; dmm-18-052290-TableS6.xlsx-Table_S9_related_to_Fig5H-Unnamed_41; dmm-18-052290-TableS7.xlsx-Table_S9_related_to_Fig5H-Unnamed_41; dmm-18-052290-TableS8.xlsx-Table_S9_related_to_Fig5H-Unnamed_41; dmm-18-052290-TableS9.xlsx-Table_S9_related_to_Fig5H-Unnamed_41
Genes (6): CHI3L2, LZTS1, MAP3K1, MTMR11, NCK2, ZNF582

Column: dmm-18-052290-TableS5.xlsx-Table_S9_related_to_Fig5H-Unnamed_42; dmm-18-052290-TableS6.xlsx-Table_S9_related_to_Fig5H-Unnamed_42; dmm-18-052290-TableS7.xlsx-Table_S9_related_to_Fig5H-Unnamed_42; dmm-18-052290-TableS8.xlsx-Table_S9_related_to_Fig5H-Unnamed_42; dmm-18-052290-TableS9.xlsx-Table_S9_related_to_Fig5H-Unnamed_42
Genes (6): BLNK, MARCO, MGAT4A, MON2, SBNO2, XYLT2

Column: dmm-18-052290-TableS5.xlsx-Table_S9_related_to_Fig5H-Unnamed_43; dmm-18-052290-TableS6.xlsx-Table_S9_related_to_Fig5H-Unnamed_43; dmm-18-052290-TableS7.xlsx-Table_S9_related_to_Fig5H-Unnamed_43; dmm-18-052290-TableS8.xlsx-Table_S9_related_to_Fig5H-Unnamed_43; dmm-18-052290-TableS9.xlsx-Table_S9_related_to_Fig5H-Unnamed_43
Genes (6): APPBP2, CHDH, CYP24A1, HMG20B, RPS6KA2, SH3BP1

Column: dmm-18-052290-TableS5.xlsx-Table_S9_related_to_Fig5H-Unnamed_44; dmm-18-052290-TableS6.xlsx-Table_S9_related_to_Fig5H-Unnamed_44; dmm-18-052290-TableS7.xlsx-Table_S9_related_to_Fig5H-Unnamed_44; dmm-18-052290-TableS8.xlsx-Table_S9_related_to_Fig5H-Unnamed_44; dmm-18-052290-TableS9.xlsx-Table_S9_related_to_Fig5H-Unnamed_44
Genes (6): ADCK1, ADGRA2, AP1M1, GNAI3, SAMD15, SLC11A1

Column: dmm-18-052290-TableS5.xlsx-Table_S9_related_to_Fig5H-Unnamed_45; dmm-18-052290-TableS6.xlsx-Table_S9_related_to_Fig5H-Unnamed_45; dmm-18-052290-TableS7.xlsx-Table_S9_related_to_Fig5H-Unnamed_45; dmm-18-052290-TableS8.xlsx-Table_S9_related_to_Fig5H-Unnamed_45; dmm-18-052290-TableS9.xlsx-Table_S9_related_to_Fig5H-Unnamed_45
Genes (6): CDON, NTN1, SDHA, SLC8A3, SPAST, WWTR1

Column: dmm-18-052290-TableS5.xlsx-Table_S9_related_to_Fig5H-Unnamed_46; dmm-18-052290-TableS6.xlsx-Table_S9_related_to_Fig5H-Unnamed_46; dmm-18-052290-TableS7.xlsx-Table_S9_related_to_Fig5H-Unnamed_46; dmm-18-052290-TableS8.xlsx-Table_S9_related_to_Fig5H-Unnamed_46; dmm-18-052290-TableS9.xlsx-Table_S9_related_to_Fig5H-Unnamed_46
Genes (6): ATP1A2, ME1, NRXN3, SLC12A2, SNCB, ZMYND8

Column: dmm-18-052290-TableS5.xlsx-Table_S9_related_to_Fig5H-Unnamed_47; dmm-18-052290-TableS6.xlsx-Table_S9_related_to_Fig5H-Unnamed_47; dmm-18-052290-TableS7.xlsx-Table_S9_related_to_Fig5H-Unnamed_47; dmm-18-052290-TableS8.xlsx-Table_S9_related_to_Fig5H-Unnamed_47; dmm-18-052290-TableS9.xlsx-Table_S9_related_to_Fig5H-Unnamed_47
Genes (6): FERMT1, HGF, NTHL1, PPP2R5A, RB1CC1, TUBA3D

Column: dmm-18-052290-TableS5.xlsx-Table_S9_related_to_Fig5H-Unnamed_48; dmm-18-052290-TableS6.xlsx-Table_S9_related_to_Fig5H-Unnamed_48; dmm-18-052290-TableS7.xlsx-Table_S9_related_to_Fig5H-Unnamed_48; dmm-18-052290-TableS8.xlsx-Table_S9_related_to_Fig5H-Unnamed_48; dmm-18-052290-TableS9.xlsx-Table_S9_related_to_Fig5H-Unnamed_48
Genes (6): AGPAT4, ERBB3, FHL1, LIPG, MKRN2, TNFRSF1A

Column: dmm-18-052290-TableS5.xlsx-Table_S9_related_to_Fig5H-Unnamed_49; dmm-18-052290-TableS6.xlsx-Table_S9_related_to_Fig5H-Unnamed_49; dmm-18-052290-TableS7.xlsx-Table_S9_related_to_Fig5H-Unnamed_49; dmm-18-052290-TableS8.xlsx-Table_S9_related_to_Fig5H-Unnamed_49; dmm-18-052290-TableS9.xlsx-Table_S9_related_to_Fig5H-Unnamed_49
Genes (6): BIRC3, CBFB, CYB5R4, MCM6, MIPEP, RNF125

Column: dmm-18-052290-TableS5.xlsx-Table_S9_related_to_Fig5H-Unnamed_50; dmm-18-052290-TableS6.xlsx-Table_S9_related_to_Fig5H-Unnamed_50; dmm-18-052290-TableS7.xlsx-Table_S9_related_to_Fig5H-Unnamed_50; dmm-18-052290-TableS8.xlsx-Table_S9_related_to_Fig5H-Unnamed_50; dmm-18-052290-TableS9.xlsx-Table_S9_related_to_Fig5H-Unnamed_50
Genes (6): ELOB, MAOB, STRAP, TIE1, VEZT, XAB2

Column: dmm-18-052290-TableS5.xlsx-Table_S9_related_to_Fig5H-Unnamed_51; dmm-18-052290-TableS6.xlsx-Table_S9_related_to_Fig5H-Unnamed_51; dmm-18-052290-TableS7.xlsx-Table_S9_related_to_Fig5H-Unnamed_51; dmm-18-052290-TableS8.xlsx-Table_S9_related_to_Fig5H-Unnamed_51; dmm-18-052290-TableS9.xlsx-Table_S9_related_to_Fig5H-Unnamed_51
Genes (6): EHD2, N4BP2, NGEF, SNX1, TGFBR3, TMC5

Column: dmm-18-052290-TableS5.xlsx-Table_S9_related_to_Fig5H-Unnamed_52; dmm-18-052290-TableS6.xlsx-Table_S9_related_to_Fig5H-Unnamed_52; dmm-18-052290-TableS7.xlsx-Table_S9_related_to_Fig5H-Unnamed_52; dmm-18-052290-TableS8.xlsx-Table_S9_related_to_Fig5H-Unnamed_52; dmm-18-052290-TableS9.xlsx-Table_S9_related_to_Fig5H-Unnamed_52
Genes (5): ANK1, CA2, CCDC28A, ELOVL1, NEDD4

Column: dmm-18-052290-TableS5.xlsx-Table_S9_related_to_Fig5H-Unnamed_53; dmm-18-052290-TableS6.xlsx-Table_S9_related_to_Fig5H-Unnamed_53; dmm-18-052290-TableS7.xlsx-Table_S9_related_to_Fig5H-Unnamed_53; dmm-18-052290-TableS8.xlsx-Table_S9_related_to_Fig5H-Unnamed_53; dmm-18-052290-TableS9.xlsx-Table_S9_related_to_Fig5H-Unnamed_53
Genes (6): ARHGEF10, HSF2, MKNK1, MPPED2, RABEP1, SMG6

Column: dmm-18-052290-TableS5.xlsx-Table_S9_related_to_Fig5H-Unnamed_54; dmm-18-052290-TableS6.xlsx-Table_S9_related_to_Fig5H-Unnamed_54; dmm-18-052290-TableS7.xlsx-Table_S9_related_to_Fig5H-Unnamed_54; dmm-18-052290-TableS8.xlsx-Table_S9_related_to_Fig5H-Unnamed_54; dmm-18-052290-TableS9.xlsx-Table_S9_related_to_Fig5H-Unnamed_54
Genes (6): EML1, FAM13B, FSTL3, LYL1, PAFAH1B3, PHF20

Column: dmm-18-052290-TableS5.xlsx-Table_S9_related_to_Fig5H-Unnamed_55; dmm-18-052290-TableS6.xlsx-Table_S9_related_to_Fig5H-Unnamed_55; dmm-18-052290-TableS7.xlsx-Table_S9_related_to_Fig5H-Unnamed_55; dmm-18-052290-TableS8.xlsx-Table_S9_related_to_Fig5H-Unnamed_55; dmm-18-052290-TableS9.xlsx-Table_S9_related_to_Fig5H-Unnamed_55
Genes (6): ATG2B, CHPF2, NKG7, SESN1, TYMP, WDR1

Column: dmm-18-052290-TableS5.xlsx-Table_S9_related_to_Fig5H-Unnamed_56; dmm-18-052290-TableS6.xlsx-Table_S9_related_to_Fig5H-Unnamed_56; dmm-18-052290-TableS7.xlsx-Table_S9_related_to_Fig5H-Unnamed_56; dmm-18-052290-TableS8.xlsx-Table_S9_related_to_Fig5H-Unnamed_56; dmm-18-052290-TableS9.xlsx-Table_S9_related_to_Fig5H-Unnamed_56
Genes (6): CACNB1, CD33, FUT8, MEF2C, TOMM34, TRIP13

Column: dmm-18-052290-TableS5.xlsx-Table_S9_related_to_Fig5H-Unnamed_57; dmm-18-052290-TableS6.xlsx-Table_S9_related_to_Fig5H-Unnamed_57; dmm-18-052290-TableS7.xlsx-Table_S9_related_to_Fig5H-Unnamed_57; dmm-18-052290-TableS8.xlsx-Table_S9_related_to_Fig5H-Unnamed_57; dmm-18-052290-TableS9.xlsx-Table_S9_related_to_Fig5H-Unnamed_57
Genes (6): AFF4, APBA2, CARD8, FTSJ1, PCDHGA2, SEC63

Column: dmm-18-052290-TableS5.xlsx-Table_S9_related_to_Fig5H-Unnamed_58; dmm-18-052290-TableS6.xlsx-Table_S9_related_to_Fig5H-Unnamed_58; dmm-18-052290-TableS7.xlsx-Table_S9_related_to_Fig5H-Unnamed_58; dmm-18-052290-TableS8.xlsx-Table_S9_related_to_Fig5H-Unnamed_58; dmm-18-052290-TableS9.xlsx-Table_S9_related_to_Fig5H-Unnamed_58
Genes (6): ASTE1, ERLEC1, FAM234B, P4HA2, RAB3D, VIM

Column: dmm-18-052290-TableS5.xlsx-Table_S9_related_to_Fig5H-Unnamed_59; dmm-18-052290-TableS6.xlsx-Table_S9_related_to_Fig5H-Unnamed_59; dmm-18-052290-TableS7.xlsx-Table_S9_related_to_Fig5H-Unnamed_59; dmm-18-052290-TableS8.xlsx-Table_S9_related_to_Fig5H-Unnamed_59; dmm-18-052290-TableS9.xlsx-Table_S9_related_to_Fig5H-Unnamed_59
Genes (6): AGA, ALPK1, CD44, LSR, NKAIN1, NUP133

Column: dmm-18-052290-TableS5.xlsx-Table_S9_related_to_Fig5H-Unnamed_60; dmm-18-052290-TableS6.xlsx-Table_S9_related_to_Fig5H-Unnamed_60; dmm-18-052290-TableS7.xlsx-Table_S9_related_to_Fig5H-Unnamed_60; dmm-18-052290-TableS8.xlsx-Table_S9_related_to_Fig5H-Unnamed_60; dmm-18-052290-TableS9.xlsx-Table_S9_related_to_Fig5H-Unnamed_60
Genes (6): CDH1, CPED1, FERMT2, GNB5, KCNG1, OVGP1

Column: dmm-18-052290-TableS5.xlsx-Table_S9_related_to_Fig5H-Unnamed_61; dmm-18-052290-TableS6.xlsx-Table_S9_related_to_Fig5H-Unnamed_61; dmm-18-052290-TableS7.xlsx-Table_S9_related_to_Fig5H-Unnamed_61; dmm-18-052290-TableS8.xlsx-Table_S9_related_to_Fig5H-Unnamed_61; dmm-18-052290-TableS9.xlsx-Table_S9_related_to_Fig5H-Unnamed_61
Genes (6): CA12, IKZF2, ITPKC, PFN2, SFRP4, ZFYVE16

Column: dmm-18-052290-TableS5.xlsx-Table_S9_related_to_Fig5H-Unnamed_62; dmm-18-052290-TableS6.xlsx-Table_S9_related_to_Fig5H-Unnamed_62; dmm-18-052290-TableS7.xlsx-Table_S9_related_to_Fig5H-Unnamed_62; dmm-18-052290-TableS8.xlsx-Table_S9_related_to_Fig5H-Unnamed_62; dmm-18-052290-TableS9.xlsx-Table_S9_related_to_Fig5H-Unnamed_62
Genes (6): ASPN, ATP2B1, HSD17B14, LMAN1, MAP2K3, RAI14

Column: dmm-18-052290-TableS5.xlsx-Table_S9_related_to_Fig5H-Unnamed_63; dmm-18-052290-TableS6.xlsx-Table_S9_related_to_Fig5H-Unnamed_63; dmm-18-052290-TableS7.xlsx-Table_S9_related_to_Fig5H-Unnamed_63; dmm-18-052290-TableS8.xlsx-Table_S9_related_to_Fig5H-Unnamed_63; dmm-18-052290-TableS9.xlsx-Table_S9_related_to_Fig5H-Unnamed_63
Genes (6): ADAMTS2, CXCL12, ENO1, HLTF, PNKP, RNF19A

Column: dmm-18-052290-TableS5.xlsx-Table_S9_related_to_Fig5H-Unnamed_64; dmm-18-052290-TableS6.xlsx-Table_S9_related_to_Fig5H-Unnamed_64; dmm-18-052290-TableS7.xlsx-Table_S9_related_to_Fig5H-Unnamed_64; dmm-18-052290-TableS8.xlsx-Table_S9_related_to_Fig5H-Unnamed_64; dmm-18-052290-TableS9.xlsx-Table_S9_related_to_Fig5H-Unnamed_64
Genes (6): ACBD5, ADGRL1, ASAP3, MYDGF, STAU2, VCL

Column: dmm-18-052290-TableS5.xlsx-Table_S9_related_to_Fig5H-Unnamed_65; dmm-18-052290-TableS6.xlsx-Table_S9_related_to_Fig5H-Unnamed_65; dmm-18-052290-TableS7.xlsx-Table_S9_related_to_Fig5H-Unnamed_65; dmm-18-052290-TableS8.xlsx-Table_S9_related_to_Fig5H-Unnamed_65; dmm-18-052290-TableS9.xlsx-Table_S9_related_to_Fig5H-Unnamed_65
Genes (6): CTNS, FNDC3B, GALNT7, LZTS3, RHOBTB1, TIMP2

Column: dmm-18-052290-TableS5.xlsx-Table_S9_related_to_Fig5H-Unnamed_66; dmm-18-052290-TableS6.xlsx-Table_S9_related_to_Fig5H-Unnamed_66; dmm-18-052290-TableS7.xlsx-Table_S9_related_to_Fig5H-Unnamed_66; dmm-18-052290-TableS8.xlsx-Table_S9_related_to_Fig5H-Unnamed_66; dmm-18-052290-TableS9.xlsx-Table_S9_related_to_Fig5H-Unnamed_66
Genes (6): CYP46A1, LPXN, RPLP0, RTN4R, TMEM38A, UNG

Column: dmm-18-052290-TableS5.xlsx-Table_S9_related_to_Fig5H-Unnamed_67; dmm-18-052290-TableS6.xlsx-Table_S9_related_to_Fig5H-Unnamed_67; dmm-18-052290-TableS7.xlsx-Table_S9_related_to_Fig5H-Unnamed_67; dmm-18-052290-TableS8.xlsx-Table_S9_related_to_Fig5H-Unnamed_67; dmm-18-052290-TableS9.xlsx-Table_S9_related_to_Fig5H-Unnamed_67
Genes (6): DTX4, GRAMD1A, MAT2B, PANX2, PHF23, SPAG5

Column: dmm-18-052290-TableS5.xlsx-Table_S9_related_to_Fig5H-Unnamed_68; dmm-18-052290-TableS6.xlsx-Table_S9_related_to_Fig5H-Unnamed_68; dmm-18-052290-TableS7.xlsx-Table_S9_related_to_Fig5H-Unnamed_68; dmm-18-052290-TableS8.xlsx-Table_S9_related_to_Fig5H-Unnamed_68; dmm-18-052290-TableS9.xlsx-Table_S9_related_to_Fig5H-Unnamed_68
Genes (6): CLCN4, KMT5B, MLF2, MYO16, NFKB2, PSMA4

Column: dmm-18-052290-TableS5.xlsx-Table_S9_related_to_Fig5H-Unnamed_69; dmm-18-052290-TableS6.xlsx-Table_S9_related_to_Fig5H-Unnamed_69; dmm-18-052290-TableS7.xlsx-Table_S9_related_to_Fig5H-Unnamed_69; dmm-18-052290-TableS8.xlsx-Table_S9_related_to_Fig5H-Unnamed_69; dmm-18-052290-TableS9.xlsx-Table_S9_related_to_Fig5H-Unnamed_69
Genes (6): AIFM2, BLVRB, CCND1, GPR137B, NTN4, RIPOR3

Column: dmm-18-052290-TableS5.xlsx-Table_S9_related_to_Fig5H-Unnamed_70; dmm-18-052290-TableS6.xlsx-Table_S9_related_to_Fig5H-Unnamed_70; dmm-18-052290-TableS7.xlsx-Table_S9_related_to_Fig5H-Unnamed_70; dmm-18-052290-TableS8.xlsx-Table_S9_related_to_Fig5H-Unnamed_70; dmm-18-052290-TableS9.xlsx-Table_S9_related_to_Fig5H-Unnamed_70
Genes (6): ADAM28, CAPG, EIF4G2, NLRP1, NUAK1, SLC25A43

Column: dmm-18-052290-TableS5.xlsx-Table_S9_related_to_Fig5H-Unnamed_71; dmm-18-052290-TableS6.xlsx-Table_S9_related_to_Fig5H-Unnamed_71; dmm-18-052290-TableS7.xlsx-Table_S9_related_to_Fig5H-Unnamed_71; dmm-18-052290-TableS8.xlsx-Table_S9_related_to_Fig5H-Unnamed_71; dmm-18-052290-TableS9.xlsx-Table_S9_related_to_Fig5H-Unnamed_71
Genes (6): DCUN1D1, DPP8, FGFR1, MYH7, SELPLG, TG

Column: dmm-18-052290-TableS5.xlsx-Table_S9_related_to_Fig5H-Unnamed_72; dmm-18-052290-TableS6.xlsx-Table_S9_related_to_Fig5H-Unnamed_72; dmm-18-052290-TableS7.xlsx-Table_S9_related_to_Fig5H-Unnamed_72; dmm-18-052290-TableS8.xlsx-Table_S9_related_to_Fig5H-Unnamed_72; dmm-18-052290-TableS9.xlsx-Table_S9_related_to_Fig5H-Unnamed_72
Genes (6): ADCYAP1R1, BIN2, DSG2, IPCEF1, SLC22A17, ZIC2

Column: dmm-18-052290-TableS5.xlsx-Table_S9_related_to_Fig5H-Unnamed_73; dmm-18-052290-TableS6.xlsx-Table_S9_related_to_Fig5H-Unnamed_73; dmm-18-052290-TableS7.xlsx-Table_S9_related_to_Fig5H-Unnamed_73; dmm-18-052290-TableS8.xlsx-Table_S9_related_to_Fig5H-Unnamed_73; dmm-18-052290-TableS9.xlsx-Table_S9_related_to_Fig5H-Unnamed_73
Genes (6): ARAP2, ATP6V1H, G2E3, METAP2, OPHN1, SLC25A40

Column: dmm-18-052290-TableS5.xlsx-Table_S9_related_to_Fig5H-Unnamed_74; dmm-18-052290-TableS6.xlsx-Table_S9_related_to_Fig5H-Unnamed_74; dmm-18-052290-TableS7.xlsx-Table_S9_related_to_Fig5H-Unnamed_74; dmm-18-052290-TableS8.xlsx-Table_S9_related_to_Fig5H-Unnamed_74; dmm-18-052290-TableS9.xlsx-Table_S9_related_to_Fig5H-Unnamed_74
Genes (6): CP, NANS, RERGL, SLC25A3, STK17B, TSPAN17

Column: dmm-18-052290-TableS5.xlsx-Table_S9_related_to_Fig5H-Unnamed_75; dmm-18-052290-TableS6.xlsx-Table_S9_related_to_Fig5H-Unnamed_75; dmm-18-052290-TableS7.xlsx-Table_S9_related_to_Fig5H-Unnamed_75; dmm-18-052290-TableS8.xlsx-Table_S9_related_to_Fig5H-Unnamed_75; dmm-18-052290-TableS9.xlsx-Table_S9_related_to_Fig5H-Unnamed_75
Genes (6): COL9A2, CWF19L1, DTNBP1, FBXO9, FRYL, SMARCD3

Column: dmm-18-052290-TableS5.xlsx-Table_S9_related_to_Fig5H-Unnamed_76; dmm-18-052290-TableS6.xlsx-Table_S9_related_to_Fig5H-Unnamed_76; dmm-18-052290-TableS7.xlsx-Table_S9_related_to_Fig5H-Unnamed_76; dmm-18-052290-TableS8.xlsx-Table_S9_related_to_Fig5H-Unnamed_76; dmm-18-052290-TableS9.xlsx-Table_S9_related_to_Fig5H-Unnamed_76
Genes (6): ERCC8, FKBP5, HECA, KIFAP3, XK, XPO1

Column: dmm-18-052290-TableS5.xlsx-Table_S9_related_to_Fig5H-Unnamed_77; dmm-18-052290-TableS6.xlsx-Table_S9_related_to_Fig5H-Unnamed_77; dmm-18-052290-TableS7.xlsx-Table_S9_related_to_Fig5H-Unnamed_77; dmm-18-052290-TableS8.xlsx-Table_S9_related_to_Fig5H-Unnamed_77; dmm-18-052290-TableS9.xlsx-Table_S9_related_to_Fig5H-Unnamed_77
Genes (6): ADGRG6, ANO2, GADD45B, JKAMP, PLOD1, PLXNA2

Column: dmm-18-052290-TableS5.xlsx-Table_S9_related_to_Fig5H-Unnamed_78; dmm-18-052290-TableS6.xlsx-Table_S9_related_to_Fig5H-Unnamed_78; dmm-18-052290-TableS7.xlsx-Table_S9_related_to_Fig5H-Unnamed_78; dmm-18-052290-TableS8.xlsx-Table_S9_related_to_Fig5H-Unnamed_78; dmm-18-052290-TableS9.xlsx-Table_S9_related_to_Fig5H-Unnamed_78
Genes (6): ARHGAP6, GCAT, LIMA1, MCAM, TBX18, TXLNA

Column: dmm-18-052290-TableS5.xlsx-Table_S9_related_to_Fig5H-Unnamed_79; dmm-18-052290-TableS6.xlsx-Table_S9_related_to_Fig5H-Unnamed_79; dmm-18-052290-TableS7.xlsx-Table_S9_related_to_Fig5H-Unnamed_79; dmm-18-052290-TableS8.xlsx-Table_S9_related_to_Fig5H-Unnamed_79; dmm-18-052290-TableS9.xlsx-Table_S9_related_to_Fig5H-Unnamed_79
Genes (6): CD59, EIF3L, GOPC, MAP2K7, PCDH12, SLC4A8

Column: dmm-18-052290-TableS5.xlsx-Table_S9_related_to_Fig5H-Unnamed_80; dmm-18-052290-TableS6.xlsx-Table_S9_related_to_Fig5H-Unnamed_80; dmm-18-052290-TableS7.xlsx-Table_S9_related_to_Fig5H-Unnamed_80; dmm-18-052290-TableS8.xlsx-Table_S9_related_to_Fig5H-Unnamed_80; dmm-18-052290-TableS9.xlsx-Table_S9_related_to_Fig5H-Unnamed_80
Genes (6): CPNE3, CTTNBP2, GUCA1A, MAPK9, PLCH1, TTC28

Column: dmm-18-052290-TableS5.xlsx-Table_S9_related_to_Fig5H-Unnamed_81; dmm-18-052290-TableS6.xlsx-Table_S9_related_to_Fig5H-Unnamed_81; dmm-18-052290-TableS7.xlsx-Table_S9_related_to_Fig5H-Unnamed_81; dmm-18-052290-TableS8.xlsx-Table_S9_related_to_Fig5H-Unnamed_81; dmm-18-052290-TableS9.xlsx-Table_S9_related_to_Fig5H-Unnamed_81
Genes (6): ACVR1, GTPBP1, LTBP1, RRN3, SIKE1, USP33

Column: dmm-18-052290-TableS5.xlsx-Table_S9_related_to_Fig5H-Unnamed_82; dmm-18-052290-TableS6.xlsx-Table_S9_related_to_Fig5H-Unnamed_82; dmm-18-052290-TableS7.xlsx-Table_S9_related_to_Fig5H-Unnamed_82; dmm-18-052290-TableS8.xlsx-Table_S9_related_to_Fig5H-Unnamed_82; dmm-18-052290-TableS9.xlsx-Table_S9_related_to_Fig5H-Unnamed_82
Genes (6): FSTL4, RCN1, SPAG6, TOM1, WNT6, ZFAND6

Column: dmm-18-052290-TableS5.xlsx-Table_S9_related_to_Fig5H-Unnamed_83; dmm-18-052290-TableS6.xlsx-Table_S9_related_to_Fig5H-Unnamed_83; dmm-18-052290-TableS7.xlsx-Table_S9_related_to_Fig5H-Unnamed_83; dmm-18-052290-TableS8.xlsx-Table_S9_related_to_Fig5H-Unnamed_83; dmm-18-052290-TableS9.xlsx-Table_S9_related_to_Fig5H-Unnamed_83
Genes (6): CEP104, DKK3, EXOSC5, FTL, NNAT, TAB1

Column: dmm-18-052290-TableS5.xlsx-Table_S9_related_to_Fig5H-Unnamed_84; dmm-18-052290-TableS6.xlsx-Table_S9_related_to_Fig5H-Unnamed_84; dmm-18-052290-TableS7.xlsx-Table_S9_related_to_Fig5H-Unnamed_84; dmm-18-052290-TableS8.xlsx-Table_S9_related_to_Fig5H-Unnamed_84; dmm-18-052290-TableS9.xlsx-Table_S9_related_to_Fig5H-Unnamed_84
Genes (6): LETMD1, LGMN, PIK3C3, PIR, STXBP3, USE1
